Paper: PMC10682611
Gene lists read by software from the paper's tables and supplementary files (Rummagene). Names were converted to human gene symbols, whatever the organism studied; row order is not kept.

Column: main.nxml--Gene
Caption: Transcript levels using the 2−ΔΔCT method. The sequences of these primers are listed in **Table 2**  Primer sequencesBDNFTRKBCREBGSK-3βTAUGAPDH
Genes (5): MAPT, BDNF, NTRK2, GAPDH, CREB1
